Source: Rummagene, which extracts columns of genes from supplementary tables. Genes are given as human symbols even where the study used another organism, and not in the table's order.

Genes (9): ACOX1, ACSL1, AVP, GAPDH, PDC, PRF1, RPE, RPIA, TKT
Column: jf4c02123_si_002.xlsx-Table_S3-Unnamed_1

Paper: PMC11082935
